Gene lists read by software from the paper's tables and supplementary files (Rummagene). Names were converted to human gene symbols, whatever the organism studied; row order is not kept.

Genes (18): ADARB2, AGAP1, C14orf132, C8orf34, CLVS2, CRIM1, MALRD1, MSX1, NAALADL2, NBEA, RAD51B, SCML2, SNAP91, STIM2, TOX, TSGA10, VSNL1, WDR72
Column: 12864_2024_10193_MOESM3_ESM.xlsx-Supplementary_Table_10A-Genes

Genes (23): ADAMTS18, CADPS2, CLBA1, CNTN4, COX16, CRIM1, CTNNA3, DIP2C, EXT1, HEMK1, HLCS, IRX4, KATNAL1, LARP4B, LRRC7, NBEA, RIMBP2, RPTOR, SFSWAP, SIM2, SLC8A3, SPHKAP, TRIQK
Column: 12864_2024_10193_MOESM3_ESM.xlsx-Supplementary_Table_10C-Genes

Genes (20): ASXL3, CALB1, CCK, CDK14, CNTNAP5, CSMD1, FAM135B, GRIA2, MARCHF4, MYPN, NPY2R, PLXDC2, PTPRK, RSBN1L, RSU1, TENM2, TLL1, TTC7A, VCL, ZDHHC8
Column: 12864_2024_10193_MOESM3_ESM.xlsx-Supplementary_Table_10D-Genes

Genes (24): ADGRG6, ASXL3, BARD1, CARMIL1, FAM135B, FGGY, FNDC3B, GALNT13, GNAT3, GRIA2, LGALSL, MAFB, MID1, MTSS1, MYOCD, NPAS3, NRK, PRKN, RARB, RSBN1L, SLC1A4, SLC6A11, VGLL4, ZBTB40
Column: 12864_2024_10193_MOESM3_ESM.xlsx-Supplementary_Table_10F-Genes

Paper: PMC10946127
